Paper: PMC7915825
Source: Rummagene, which extracts columns of genes from supplementary tables. Genes are given as human symbols even where the study used another organism, and not in the table's order.

Column: animals-11-00439.nxml--Participant
Caption: In **Table 3**  Summarised limitations to the proper disposal of confiscated live animals based on participant acknowledgment. Participants are labelled C1-C18 to ensure confidentiality and are grouped according to their professional affiliation: non-governmental organization (NGO), NGO run rescue centre (NGO Rescue Centre), government run rescue centre (Govt Rescue Centre), government (Govt), and AcademiaC1C2C6C8C10C12C13C14C15C18C16C17C4C9C5C3C7C11
Genes (11): BBS9, C12orf57, C2, C3, C4A, C5, C6, C7, C9, PLAC8, SUPT20H
